Paper: PMC10601438
Source: Rummagene, which extracts columns of genes from supplementary tables. Genes are given as human symbols even where the study used another organism, and not in the table's order.

Column: ao3c04611.nxml--complex_1
Genes (7): KRT17, KRT23, KRT16, KRT20, KRT15, KRT14, KRT24
